Paper: PMC8784752
Gene lists read by software from the paper's tables and supplementary files (Rummagene). Names were converted to human gene symbols, whatever the organism studied; row order is not kept.

Column: DataSheet_1.xls-Table_S1-A_total_of_1209_immune-related_lncRNAs_were_identified_by_co-expression_analysis
Caption: performing co-expression analysis between irgenes and lncRNAs. Finally, we identified 1,209 irlncRNAs (shown in **Table S1**)  Click here for additional data file
Genes (721): F2RL1, SCT, GRN, TEC, LBP, PRKCQ, FGR, CHGB, NOD1, CCL4, ADIPOR2, CD3D, CSF2RB, TNFRSF4, MC1R, CCL17, OGFR, IL7, BRAF, ANGPTL2, CD3G, PROC, APOH, OSM, AGTR2, NR4A1, ANGPTL1, HLA-DQA1, MET, BIRC5, APOBEC3H, CD28, CD86, S100A6, SFTPA1, AKT1, TYMP, NOX1, ITGAV, FCGR3A, OBP2A, CD244, JAK1, CCR10, IRF3, ICOS, FPR1, PLSCR1, CCL3, PRDX1, CMTM3, ANXA6, S100A10, CGB5, CXCR4, XCL1, GDF10, CMTM1, CALCA, PTGER4, VEGFC, EGF, FCGRT, FGFR4, PCSK1, TAPBP, DEFA5, TNFSF13, PGLYRP4, PSMD8, TNFRSF25, LIF, SEMA3D, SLIT2, NR3C2, IGF1R, TMSB10, PPP3CA, STC1, PLXNC1, MR1, SST, BMP8A, IL34, LILRB3, CXCL9, IL17C, LIMS1, TAPBPL, CSF1, BMP7, IL15, PSMD1, BPHL, ACVR2A, CD22, CD209, CCRL2, HLA-DRA, MSR1, HLA-F, ACVRL1, NPR1, IKBKB, NFYC, CXCL3, ITGAL, AGT, BID, GPER1, ZC3HAV1L, ADA2, BLNK, CCL19, SEMA6C, NFYB, HLA-DMA, CTF1, SLC29A3, PTPN6, IGF2, FOS, GPI, VAV2, CD70, CD8B, TEK, PI15, IL2RA, NGFR, PAK3, RHOA, TNFSF8, CXCR6, CETP, IRF1, HLA-C, CHP1, IL10RA, CCL7, TFRC, PSMD10, SSTR1, SYTL1, IFNG, KCNH2, CD8A, TNFRSF10D, C3AR1, GNRH2, CHUK, CAMP, CCL24, SLPI, CD19, IL32, SFTPD, ADRB2, APOBEC3G, TLR4, AGER, SEM1, CX3CR1, IL1A, TLR3, MAP3K14, PIK3CB, IL12RB1, LMBR1L, CDC42, FPR2, AQP9, CHIT1, PLCG1, MAPK8, BMPR1A, PSMD6, PDGFC, LIFR, CCR7, GRAP2, CTSS, PSME2, NFKBIA, SPP1, IL17RC, CD1C, SLC10A2, IFNAR1, BRD8, ADRM1, FGF1, MIA, FURIN, CCR5, ADRB1, ELN, NTF4, HLA-DMB, CXCR3, NPR3, SHC3, HMOX1, PDCD1, S100A2, VEGFA, SCG2, NOX4, PTPN11, EED, SFTPA2, MAPK14, SEMA5A, GRB2, TNFRSF10C, CXCL12, FGF7, PIK3R5, SOS1, CBL, IL6ST, CXCL13, CYLD, PDGFB, TNFRSF9, HDGF, S100A16, IRF9, CCL26, THBS1, ENG, SKIC2, VGF, TMSB4X, ECPAS, BMPR1B, NR2C1, IL2RB, SOD1, SEMA6D, IL27RA, IL18RAP, RAF1, CMTM6, BMP6, PPP3CC, A2M, EIF2AK2, RORA, LMBR1, IRF5, HSPA8, CD247, NRP1, CYBB, NFATC3, UBXN1, FGF19, APLNR, DEFB1, CCL2, VEGFB, GNRH1, MICB, HFE, CCL21, TNF, PENK, TINAGL1, NCK1, CAT, TNFRSF1B, ZYX, PLXNB1, IGF2R, UBR1, INPP5D, ARTN, ICAM1, PPP4C, EDNRB, UCN, NR1D2, AGTR1, FLT4, TNFRSF14, PSPN, NR3C1, SHC2, LTBP4, OLR1, ELAVL1, HSPA2, NR2C2, APOM, ACKR1, IL33, NFKB1, GMFG, HLA-DRB5, IL22RA1, IL1B, ROBO1, IL2RG, CD1E, NR0B1, LTB4R2, HLA-DQA2, CCL23, TLR2, SOCS3, ANGPT1, PTPRC, ACKR3, GIPR, RABEP1, UCN3, CCR1, S100A11, IL17RD, NR2F6, RAC3, FABP4, TLR1, ZAP70, PSMC4, NENF, OSGIN1, ARAF, THPO, SCGB3A1, MAVS, C5AR1, CCL8, IFIH1, TCF7L2, PDGFRB, GSK3B, HLA-B, IDO1, NPY, IL23A, CCL18, GREM1, PSMC5, EBI3, CSF1R, CXCL17, SEPTIN7, IL1RAP, LTF, CD14, BCL10, STING1, GAL, TGFBR2, PRDX2, ACKR2, STAT1, IL6R, CIITA, NMB, FCGR2B, NCR3, TLR8, KIR2DL1, NR4A3, FGA, TXLNA, B2M, TANK, SYK, IL10RB, HCK, JUND, IFI30, CCL14, HLA-DOA, CD1D, NR2F1, CTSB, FGFR1, NFATC1, CBLB, TAC1, CCR8, AKT3, INHBA, PIK3CD, IL13RA2, TNFRSF17, RAET1G, IFNAR2, CREB1, LTB, PTX3, TAP2, KRAS, PIK3CG, OSMR, ESRRA, RBP1, PTGS2, MSTN, HLA-G, IL24, SLC11A1, SEMA6B, IL10, S100P, ORM2, WFDC2, ACTG1, OGN, HLA-E, CTSL, CSPG5, HTR3A, SEMA7A, LEPR, TAP1, HCST, NR5A2, CXCL5, GMFB, RFXAP, IL15RA, NR1H2, CTLA4, CALCRL, IFNGR1, TRAF3, ESR1, THRB, SEMA4D, VTN, HSP90AA1, GCG, GUCA2A, NOD2, CD74, TFR2, NDP, IL3RA, CD81, SEMA3G, CD79B, CD72, LTBP3, AHNAK, PNOC, IL18R1, ZC3HAV1, RASGRP3, TRIM22, PTGER2, PSME1, F2R, CMTM8, IL17RA, LYN, CXCL2, TNFSF14, FAS, NFATC4, PROCR, FAM3C, LRSAM1, HLA-DPA1, CACYBP, CSF2, PPARG, NEDD4, BPIFB4, ELANE, HNF4A, RORC, HLA-DQB1, LCK, FABP3, AMH, HLA-DPB1, PRLR, CHGA, PSMD11, CXCL10, SERPIND1, CR2, RARA, SH3BP2, DCK, DUOX2, NR6A1, HLA-DOB, WNT5A, ALB, CRLF3, PTN, FABP7, CDK4, S100B, PSMB8, TKFC, LANCL1, OASL, BPIFB2, LCN12, RBP5, ERAP1, PRKCB, NFKBIB, PSMD3, ILK, PPP3CB, RASGRP1, ITGB2, DHX58, CALR, IGL, PTK2B, TGFB3, TLR7, RNASE2, HLA-DRB1, TNFRSF11B, TMSB15A, IKBKG, CCN2, NR1H3, IREB2, PAK2, CD79A, NRAS, AVPR1A, CDNF, GRK2, JAK2, S1PR1, CLCF1, KITLG, FAM3D, TPT1, PRKCA, BMPR2, PGC, PSMC3, CMTM4, PSMD2, IL17D, PIK3R3, PSMD7, FYN, TNFSF12, LTA, BECN1, RETN, HBEGF, MAP2K2, GBP2, SP1, IL1R2, CCL13, SECTM1, PDIA3, TGFB1, PPARA, EREG, FLT1, PDGFRA, PSMC6, NFAT5, LEFTY2, HNF4G, TGFB2, TNFRSF11A, LRP1, CTSE, ICAM2, PAK4, EPOR, TNFAIP3, TNFRSF8, FGF18, CCL4L2, SDC3, VIPR1, TNFSF4, FCER1G, CD40, APLN, SOS2, INHA, BPIFA1, PTGDS, TGFBR3, DUOX1, CRABP1, PTK2, PIK3CA, SH2D1A, CCL11, AP3B1, DES, CSK, NCOR2, LCP2, ESM1, STC2, PDK1, RBP4, TYK2, IL7R, IL22RA2, PLCG2, HLA-A, IL21R, PSME3, BTK, TNFSF13B, VAV1, CTSG, PIK3R1, CKLF, EDNRA, CLEC11A, ACKR4, TNFRSF10B, NFATC2, CRIM1, DMBT1, ACVR2B, MAP3K8, TMSB4Y, PSMC2, TNFSF15, TNFRSF13C, HGF, MICA, ISG20, CCR4, CLDN4, PLXNA3, FLT3LG, PTH1R, NFKBIE, TYROBP, CCL5, LTBP1, S100A13, PRF1, PLXNB3, HMGB1, ARG2, MALT1, XCL2, LTB4R, GZMB, UMODL1, LGR6, CCL3L1, RNASEL, PPIA, COLEC12, FASLG, RABEP2, FGF2, CD40LG, PSMD14, PTGER1, CD1B, SEMA6A, ROBO2, NFKBIZ, BPIFB1, VEGFD, TNFRSF12A, RELA, RBP7, MARCO, JUN, AGRP, OXTR, BACH2, PI3, NTS, TNFRSF10A, JAG1, RAC2, NFYA, SCTR, CMKLR1, PTAFR, GRP, PTGFR, HDGFL3, PSMD13, CSF2RA, TIE1, CD4, CD3E, PDGFRL, IL11RA, PLAU, CD48, IL16, PSMD4, VIM, APOBEC3C, ITK, RAC1, CXCL11, PLAAT4, FABP5, C5AR2, VCAM1, TXK, NRP2, MUC5AC, C8G, LTBP2, DDX17
